Gene lists read by software from the paper's tables and supplementary files (Rummagene). Names were converted to human gene symbols, whatever the organism studied; row order is not kept.

Genes (9): ARG1 CD86 CXCR1 CXCR2 FCGR3A FUT4 HLA-DRA HLA-DRB1 HLA-DRB3
Column: ijms-24-16986.nxml--Marker
Caption: 5C, and most markers in neutrophils were connected with tumor-associated neutrophils (TAN) and inflammation (**Table 2**)  Association of ADGRG2 expression with neutrophil markers in HCCCD54CD217ITGB2PTPRCCD43TLR2TLR4TLR5TLR7TLR8TLR9CD63

Genes (12): CD63 ICAM1 IL17RA ITGB2 PTPRC SPN TLR2 TLR4 TLR5 TLR7 TLR8 TLR9
Column: ijms-24-16986.nxml--Marker_1

Paper: PMC10707058
